Paper: PMC12847760
Gene lists read by software from the paper's tables and supplementary files (Rummagene). Names were converted to human gene symbols, whatever the organism studied; row order is not kept.

Column: 44298_2026_Article_172.nxml-Table_2-Gene
Genes (6): NOX1, PPIA, GAPDH, NLRP3, CYBB, PGK1
